Paper: PMC9051034
Source: Rummagene, which extracts columns of genes from supplementary tables. Genes are given as human symbols even where the study used another organism, and not in the table's order.

Column: fpsyt-13-842755.nxml--Cytokine_or_chemokine_associated_with_ASD
Caption: Alongside a documented link between ASD and inflammatory disease, current literature (**Table 2**)  Overview of inflammatory diseases and immune disorders that are associated with neuronal cell adhesion moleculesCNTN1NRXN1NLGN3CNTNAP1CNTNAP2NFASCCNTN2CNTN4NRXN3
Genes (9): IL4 IL10 IL5 IL17A IL6 IL7 IL13 IL1B IL2
